Paper: PMC5874051
Gene lists read by software from the paper's tables and supplementary files (Rummagene). Names were converted to human gene symbols, whatever the organism studied; row order is not kept.

Column: pone.0194863.s005.docx-0-Symbol
Caption: 3, and 13 key enzymes were chosen form sphingolipid metabolic pathways of A. muelleri (**S3 Table**)  Candidate genes related to the ceramide metabolism pathway in A. muelleri.(DOCX)  Click here for additional data file
Genes (8): GBA2, SGPL1, ASAH2, AGXT, DEGS1, CERK, GLB1, SPHK1
